Paper: PMC9388881
Gene lists read by software from the paper's tables and supplementary files (Rummagene). Names were converted to human gene symbols, whatever the organism studied; row order is not kept.

Column: main.nxml--Function
Caption: we demonstrated that 32 genes were related to metabolism, immune responses, and signal transduction (**Table 1**)  Genes upregulated in β-carotene-treated THP-1 cells under hyperglycemic conditionsMetabolismFBP1B4GALT5PFKFB3Immune responseCD38ITGALITGAXNCF1BNCF1CCD1DCSF3RTRBV6-5Signal transductionPLCB2GRNSULF2SCUBE1OR2A1SLC43A2TBC1D2PRAM1SPDYE2BHIPK2MERTKPSAPSPDYE2TTLL4LRG1OGFRPPP2R3BRCSD1
Genes (26): PLCB2 SLC43A2 PFKFB3 RCSD1 SCUBE1 MERTK PRAM1 HIPK2 GRN LRG1 SULF2 FBP1 CD38 TBC1D2 OR2A1 ITGAX B4GALT5 ITGAL PSAP CSF3R PPP2R3B CD1D TTLL4 SPDYE2 SPDYE2B OGFR

Column: mmc4.xlsx-Sheet1-Unnamed_1
Caption: Multimedia component 4
Genes (70): DSCC1 POLE2 COA6 MRPL39 RTKN2 MNS1 NUP54 PRLR MANEA MRPL1 MT1G MAD2L1 CCP110 EIF5A2 RNASE3 LONRF1 PSAT1 CENPE FANCB RBBP9 H2AC14 IKBIP RNASE6 HACD3 ZNF518A MSH2 CFL2 NT5DC1 CENPQ CETN3 GPR183 E2F7 RPGRIP1L ATL2 CCDC90B UGT3A2 DSG2 ALDH1L2 CDKN3 HPRT1 LIN7C GNPDA2 ZNF675 BBS7 ERH SNAPC1 WDR75 REEP3 CSNK2A3 DPY30 ZNF25 GCH1 SERPINB10 ZFP1 ANKRD49 MBTPS2 THAP10 ZEB1 BTG3 TXNDC16 UTP15 APOO MT1F KITLG HSPA9 DEPDC1 EBF3 LRRCC1 CFAP68 LPAR4

Column: mmc1.xlsx-Sheet1-Unnamed_2
Caption: Multimedia component 1
Genes (13): PFKFB3 PSAP ITGAL CSF3R CD38 IL31RA GTF2B LRG1 FGR SULF2 PRAM1 SLC43A2 PLCB2
